Paper: PMC10272185
Source: Rummagene, which extracts columns of genes from supplementary tables. Genes are given as human symbols even where the study used another organism, and not in the table's order.

Column: 41598_2023_35743_MOESM2_ESM.xlsx-Sheet1-Table_S2_The_genes_significantly_associated_with_prognosis_in_LUAD_patients
Caption: A total of 126 genes were associated with the prognosis of LUAD patients (Table **S2**)  Supplementary Table S2
Genes (349): PYCR1, ADH1A, XRCC2, GBP4, SLC19A3, SFTPC, ABCA6, WFS1, LRRC32, STX11, C4BPA, PLA2G4F, TOP2A, LMCD1, PGM5, MARCO, S100P, FBXO32, MYL9, AIM2, TMEM47, FAM107A, MYH10, MT1M, GRK5, CXCL2, SPP1, UBE2T, FGD5, ROPN1L, AKR1B10, SELE, A2M, UPK3B, HMGB3, IL7R, CDH3, GIMAP4, TSPAN18, DMBT1, PCP4, STARD13, CTHRC1, CLEC14A, MMP11, SASH1, SLC2A1, KDELR3, MMRN1, CYP4B1, CIMIP1, TYMS, FLRT3, ACTG2, HSPB8, BCHE, ANKRD22, GPRC5A, PPARG, EFEMP1, COMP, WIF1, GHR, LAMP3, AQP1, ASPM, SCGB1A1, CLIC5, GDF15, GCNT3, ADCY4, PDK4, COXFA4L3, SLC6A4, MELK, ETV4, OCIAD2, GIMAP7, WASF3, HPGD, GIMAP6, CAV2, B3GALNT1, DES, CLDN10, MAOB, ABCA8, PLA2G1B, MFAP4, ITM2A, CALCRL, AHNAK, ATP10B, SMAD6, ANXA3, TFAP2A, DUSP1, HEG1, LRRK2, STXBP6, COL11A1, LGI3, CHRNA5, ADH1B, DSP, CPA3, MYH11, CDH13, FMO3, TMT1B, RAMP2, KIF20A, CYYR1, CPB2, PROM2, DCN, C1orf87, LDB2, MMP12, TMT1A, FHL1, CRYAB, CRTAC1, DPT, AQP9, MCEMP1, HBB, TGFBR2, C14orf132, ARHGEF6, AQP4, SLCO2A1, GNG11, DPYSL2, AOX1, SFTPA1, TSPAN7, AFF3, AGR2, GJA1, RAMP3, FBLN5, NDRG4, CBX7, HHIP, LMO7, GCOM1, GPM6B, CEACAM5, SPINK1, ESAM, CTNNAL1, HBA2, ZFP36, GPX3, IL33, TIMP3, CGNL1, PDE5A, PRICKLE2, ABCA3, VIPR1, PECAM1, RECK, PGC, VWF, TMPRSS4, MYADM, CA2, SMPDL3B, STIL, ADAMTS1, HSD17B6, SLPI, ABI3BP, CD34, C7, CES1, TACC1, LAD1, ANKRD29, PRC1, SELENBP1, COL3A1, MSR1, PTPRM, GPX2, RAB11FIP1, CD24, EDN1, RPL39L, KL, ACVRL1, TPX2, C10orf67, S100A8, IGF2BP3, CENPF, MUC16, PLSCR4, SESN1, SFN, CA4, PEBP4, NQO1, CDH5, FUT3, AGER, ANKRD1, RHOJ, TBX3, MS4A2, PLEK2, NEDD9, PRG4, FUT2, SLIT2, TIMP1, SFTPD, CDO1, MAOA, THBS2, FEZ1, LCN2, RRAS, FZD4, PLAC8, ADARB1, CAV1, PHACTR2, HABP2, STARD8, OLFML1, HIGD1B, MME, CYBRD1, SPOCK2, EMCN, SPTBN1, GSTM5, PROS1, SUSD2, CAT, CRABP2, IL33R, GLDN, ITLN1, TCN1, C8B, DUOX1, HBEGF, CST1, CACNA2D2, FOSB, MAMDC2, PAPSS2, LAMA3, MSRB3, TNFRSF21, KLF6, OTUD1, AOC3, PTPRB, ID1, GJB2, SPDEF, CFB, ITLN2, PTGIS, HOXA5, JAM2, SRPX, SFTPA2, PSAT1, SLIT3, NPNT, CD36, NME1, FRAS1, CLDN18, SPARCL1, CLEC1A, LEPR, SGCE, MMP9, CCNB2, GIMAP8, ACADL, FCN3, ANXA8, TMEM100, TGFBR3, FABP4, EPAS1, ECT2, NTNG1, SEMA6A, ITGA11, EML1, SULF1, TCF21, LDLR, TEK, SLC39A8, CDC20, SVEP1, AADAC, NDRG2, S100A3, PCOLCE2, EPB41L2, TMOD1, LRRN3, ANGPT1, VSIG4, SACK1A, FMO2, LPL, RERG, SERINC2, SCGB3A2, ICAM2, COL10A1, CDCA7, CLEC3B, TNNC1, AGR3, PPP1R15A, COL1A1, EDNRB, KLF4, VGLL3, ZBTB16, NOSTRIN, CHI3L2, EMP1, CX3CR1, OLR1, SOSTDC1, IL6, NTN4, INMT, FOS, SOCS2, SLC7A5, ABCC3, GPC3, FXYD6, DACH1

Column: 41598_2023_35743_MOESM3_ESM.xlsx-Sheet1-Unnamed_1
Caption: proportion of heterozygous deletions of SASH1 and WASF3 was also highest (Fig. 4C, Table **S3**)  Supplementary Table S3
Genes (7): WASF3, KIF20A, GDF15, PLEK2, TFAP2A, HSPB8, SASH1
